Source: Rummagene, which extracts columns of genes from supplementary tables. Genes are given as human symbols even where the study used another organism, and not in the table's order.

Genes (7): CERS2 GALC GAPDH SGMS1 SMPD1 SPHK2 SPTLC2
Column: dddt-16-931.nxml--Primer
Caption: 1 (SGMS1) and GAPDH were obtained from primerbank database (https://pga.mgh.harvard.edu/primerbank/), and were described in **Table 1**  Information of Primer SequenceSPTLC2CERS2GALCSPHK2SMPD1SGMS1GAPDH

Paper: PMC8979960
